Paper: PMC12721125 (part 96 of 164)
Source: Rummagene, which extracts columns of genes from supplementary tables. Genes are given as human symbols even where the study used another organism, and not in the table's order.

Column: peerj-13-20467-s006.xlsx-c5_go_v2023_2_Hs_symbols-Unnamed_324
Genes (538): ITPR1, GDI2, DRD3, NUP155, GBP1, IL12B, RSPO1, HMGB1, IGF2BP2, ZFP36L1, TEK, CDK10, NFE2L2, SIAH2, NAGLU, RPP38, CHTF18, TIAM1, NAT14, GRK5, RAB5A, RARA, FOSL2, CLTC, CHUK, FGB, NLRC3, CTF1, RNASE1, OR5H1, ZNF75A, ZPR1, GPR31, TNNT2, MCM2, HNRNPU, ECM1, WFDC10A, HDAC9, RNF149, SPINK4, LEPR, IFNA4, PON3, HEXIM1, HYDIN, SAMHD1, PLA2G6, CFAP157, HPGD, PUM2, TNF, SOX12, KCNK17, DLX1, CTNNBIP1, SIAH3, PROX1, S100A9, CLCN4, FOXE1, LOX, NDUFS3, SLC20A2, NKX2-5, PSMA1, FTCD, HOOK3, PTK2B, CPNE3, DDX3X, CMTM6, ERP44, SLC6A17, MAP2, PITX2, SLC9A1, TENT5C, FOXJ1, HGS, JPH1, NTN1, PLXNB1, PAFAH1B1, MED28, GOT1, HYAL2, WIZ, FGD4, XCL2, FCN3, ZNRF4, ZBED3, OR10A3, P2RY12, MALT1, USP8, TPD52L1, VPS54, LRRC59, HLA-DRB4, IGSF11, SOCS3, PIK3C3, PTK7, FZD7, DAPK3, CRY1, SCN2B, TNKS, PCDHB5, LAMP1, SDC1, THRA, CPD, PLCG1, ECSCR, FAM110B, GLIS2, OTC, ZBTB16, CHORDC1, IHH, ZDHHC2, CSNK2A2, IL5, RELA, EPHX2, NOS3, NAV3, SMAD1, KAT2B, FMR1, SEMA4D, NOTCH2, NOX1, CEP131, MMP2, PDGFB, NLRX1, MAD2L1, FLT4, LTBP4, ITPKC, RAPGEF3, FKBP4, FDX2, KRT32, SLC7A6, RAP1A, TSSK1B, DHFR, CNP, ZAP70, SMC4, MOAP1, VAMP2, RAB33A, NR1H3, YWHAZ, KIF3A, NAPG, CPT1A, UBQLN4, PPP1R9B, KRT8, GPC3, SIN3A, PAG1, ZNF658, DPY19L3, STK39, SEMA4C, TNFRSF4, KIF1C, NFATC3, SLC13A1, PDYN, CRBN, GTPBP2, RARB, TENM3, NDC1, OR52K2, LMNA, CLEC4A, FLRT2, IQCF1, CRCP, MKKS, GFI1B, GPR137C, XRCC2, NDRG1, RASA1, USP2, SLIT2, MYO5B, HS3ST6, SOD2, NR1H4, DYNC1H1, OR4C6, INPP5F, TMEM14B, TLR6, KCNK4, PLRG1, CLRN1, EXOSC4, KIFC3, OPRL1, DYNC2LI1, DRC4, IL12A, PSMC3IP, SSH1, RB1, MDK, PWP1, ISL1, GPX6, UGP2, HAMP, NEO1, LUZP1, NGFR, PAX2, GAS2, KHDRBS1, SVIL, JHY, GPLD1, PLIN5, METTL18, ERBB4, GOPC, PEX11G, TUBB1, HTR2B, LIPA, CNOT11, GABARAP, RNF207, SLC39A14, PCID2, WTAP, DLG5, SYT5, NUS1, RILP, WNT3A, HGF, SUSD4, PDK2, RAB7B, RAB22A, COQ6, GOLGA5, DISC1, TRIB2, SGF29, DET1, CX3CL1, FUBP3, TSC2, REL, LRRTM2, CUL4A, TLR7, PLA2G7, STXBP4, EDA2R, SREBF1, OR5AK2, NLGN3, YBX3, PCDH8, NEIL2, VTI1A, TREM2, LYN, TNIP2, RREB1, DYRK2, RHOV, CSNK1E, KCNK15, EZH2, COX4I1, TAS2R4, KCNIP4, SART3, WHR1, KCNMB2, ITPR2, CDK5RAP3, GNAT1, PAK3, IL18RAP, SLC35D2, FOXR1, CYFIP1, SNX4, FBXW7, PIP5K1A, RAPGEF6, USP29, IL1RN, MYO9A, PRKCI, FFAR3, DNAH1, MAP1S, TRIM32, FRG1, BMP6, FGR, CMPK2, RECK, CPB2, ERO1A, TMSB4X, CYP4F2, KCNJ8, H4C6, RCC1, VPS35, TMOD4, MTOR, MIDN, PFN2, FCSK, NDUFA8, CLEC9A, EIF2AK1, LMTK2, TNRC6A, GINS2, ZNF683, SLC8A1, SACM1L, RSPH4A, KLHL20, FYN, HMG20A, INSM1, SMAD7, PPARA, DHRS7, SLITRK1, RPL26, RET, RS1, KCNAB1, COLEC10, FGD5, FNDC4, PLK3, SOX8, GOLPH3L, MSX1, HSPA1A, GIGYF2, ROR2, NRAS, PSMD11, ZBTB7A, MEFV, GH1, ZNF639, RPL19, HMGCR, MYLK4, TSPOAP1, IRGM, SMAD2, CENPT, IRF1, NDUFV1, RAPGEF1, GNB4, FAP, MAP2K2, FRS2, PRKCD, EXOC2, PPP1R14D, TMEM108, INIP, SRD5A2, VTI1B, HJURP, FBXO30, DHX9, SYT10, KPNA7, PDPK1, TRPC3, NCR3, RPS3, RFLNB, DYNLRB1, DMRT1, SLC33A1, HAX1, FKBP1B, CYP2C9, PLA2R1, ITPKB, IL31RA, PRKN, EIF4A2, PROS1, LIN7B, CORO1A, LMAN1, FGF10, ORAI3, EPHA1, NUMA1, HCK, TTC21B, ST3GAL1, RXRB, CTSB, HIPK2, STAR, HOXB2, SLC51B, HCFC1, REG3G, F2R, KATNAL2, MSN, CX3CR1, WNK1, DDAH1, CYP2D6, SOX18, OR52E2, TRIM71, PTPRZ1, DMBT1, XPOT, FUT7, SMCHD1, TFPI2, HSD17B10, RAP1B, HTD2, GATA6, LRSAM1, PTPRN2, GRIN2B, RB1CC1, NECTIN2, TWIST1, ODAD4, ELOVL6, CSNK1D, EIF4E, F2RL1, MFN2, PID1, MORC1, KLF4, RPS6KA2, ELAPOR1, FOXD2, NHERF1, HLA-G, DNAJB2, HSF1, UBC, FMC1, PDS5B, STMN2, PLN, HEXB, TRIB3, MTHFD2L, CHEK1, KIT, TRIM8, NKD2, SOCS5, DCLK3, WNT1, PELI1, INSR, SLC22A13, ECI1, IL4, PARK7, DMTF1, MAPK3, HTR1B, NABP1, HMGCLL1, PARPBP, TRARG1, SEC14L2, PLA2G2F, EFNA5, GPNMB, TRIM3, SRGAP2, FANCM, PRKCZ, FIGLA, GOLPH3, NOS2, PPP3R2, KCNQ3, SRF, TRPM7, PHF14, IFRD1, XRCC5, CTBP2, EYA3, WNK3, SMAD3, UGT2B4, MTG2, NOTCH1, CFL1, PPIH, SLC34A2, USF1, TESK2, DCC, NFKBIZ, RABGEF1, PPP3R1, PTPRD, STC1

Column: peerj-13-20467-s006.xlsx-c5_go_v2023_2_Hs_symbols-Unnamed_325
Genes (544): MDM2, HPSE, TSSK2, SOAT1, DHPS, GPD1, SALL2, RELA, MCM3, PIK3CD, NOTUM, CRY2, FA2H, VAPA, IL12RB1, SNX7, BPGM, GADD45A, RARB, CLINT1, RB1, XAB2, RASA1, EXOSC5, ZC3H12A, PRKACA, RABL2B, TENT5D, HES1, COLEC11, CYS1, IKZF1, SIX3, CYFIP2, EREG, COQ7, GPR132, LRRFIP1, CTDNEP1, USF2, UGT2B7, CLEC4G, DYNLRB2, IL6, FKBP1C, SLC8A2, RGCC, RTBDN, FZD5, PFN3, NFATC4, CXCL10, FN1, TRIM9, RPS27L, TUBB2A, F2RL1, OR10A4, TIMP3, MC3R, NMNAT1, NKG7, FCGR1A, SMARCC1, SPINK5, GDF2, HCK, PROZ, IRS1, CEP290, PGC, PSMD12, CSTA, MTHFD1L, SLC7A7, YTHDC1, PLA2G7, NRP1, LMOD1, SOX13, OPRM1, PLCG2, NDUFA9, FOXF1, FBXO40, PF4, MGARP, CREBBP, DRG1, WNK2, CFAP20, SEMA4F, KIF3B, OR5H14, HSPA1A, HFE, VAMP3, CPT2, CNIH4, MAN1A1, TAS2R43, FGF1, GLIS3, MAB21L2, RNASE2, NOX5, RIGI, FBXW8, PHF10, GPNMB, CHTF8, PLXNB2, KCNQ4, EPHA2, VDAC1, MARF1, HSD17B12, DLX2, FANK1, ZDHHC7, KASH5, MTDH, FSD1, GHR, EIF2AK3, NLRP1, GDF10, USP22, SIRT1, SWAP70, HMG20B, SP3, IGF2BP3, HSPA1B, RPTOR, FXYD5, DEFB103A, LIN7C, IGF1, H4C8, THBD, SLC13A2, GPC1, CTTN, FOXD3, IL12B, DHX33, EDC3, YOD1, SLC35A1, LAPTM5, CSNK1E, GRN, FAM151B, TXN2, FRS2, HOXA7, GPBAR1, PIEZO1, PSTPIP1, IL34, RAF1, SRD5A3, MEIS1, FLOT1, RECK, GBP2, LMNA, PDGFRB, DZIP1, POM121C, NEIL3, PML, RHOA, CNOT2, IFNA5, PPARA, LMAN1L, LRSAM1, TNIP3, CENPU, YY1, RYR2, VWF, MYORG, NAT16, OLFM1, TMEM204, DMXL2, FGFR4, SPI1, SPHK2, STAT3, WT1, THBS1, TNFRSF1B, DNAH10, SYBU, HLA-DRB5, DCN, IRF3, INSM2, RAB33B, MAD1L1, FGG, PLG, DNAJC2, CX3CL1, HLTF, MSX2, MME, MAP2K5, SNCA, PDXP, CPNE4, CHEK2, TGFB3, MRAP, NTN4, TSPO, SMAD7, MECP2, CUL4A, SMC5, CSNK1G1, NABP2, MYO5C, SGTA, MAP2K1, NCR3LG1, CX3CR1, LTK, TNF, LNPEP, HIPK2, ZNF764, LIPC, OTOP1, IL5, PWP2, PDE9A, RMC1, DYRK3, DRC9, RTN4, PUDP, FOXA1, PSAP, SRGN, KCNK16, HYAL1, THRSP, TRPM8, PPIL1, METTL3, INSRR, NLRP12, GABARAPL2, CYP2D7, PCDHB6, DYNLL1, SCAF1, RORA, NEDD4, RPS6KB1, HIPK3, NDP, EYA4, TMSB4Y, CUL4B, EIF4A3, PAK1, TNFRSF9, IER3, GLI1, WFDC10B, TRIM39, RPL26L1, KCNJ11, WNK1, REV1, CTHRC1, NOX4, L1CAM, SLC5A1, HAP1, ZBTB1, INPPL1, DDR1, NUP93, EFNB2, PLSCR1, PYCARD, FASLG, NOTCH3, CORO1B, ITPKC, KLHL7, TERT, EDAR, HCRT, PEX19, CNR1, OFD1, TLR8, ZFP64, ELOVL1, SMURF1, GRIPAP1, PTPRS, TRPC4, GINS3, PDK4, FOSL1, GK2, SLC6A9, PSMA6, PARP4, F3, ITPR2, NKX6-1, HCLS1, KDR, CSPG5, CRHR1, ITPR3, SYT11, KCNQ1, GP2, PAXIP1, P4HB, L3MBTL1, NR2C1, HTRA2, MEIOC, CDK11A, EDN1, CNKSR3, SCN3A, ST3GAL2, RUNX1, SLC3A2, SSH2, NCBP1, TNRC6B, SMARCA4, PRKCE, PELI1, SERPINA12, RAC1, DNAJC10, EFNB3, ETV1, ECI2, WNT10B, PPARGC1A, PALLD, OR52L1, FOLR1, USP44, S1PR1, DMBT1, GRAMD1A, JUP, UBXN1, FLII, GPX7, HMGCR, MYO3A, NR1H4, NDUFV2, MORC2, NEB, NEURL1, PPP2CA, NPVF, FLRT3, DCDC2, FUT8, KCNE1, MAD2L2, NKX3-1, GPR149, UNC93B1, DLX1, OR4D1, HIF1A, FDX1, GUF1, TRIM31, UQCC2, STARD4, GOT1, PIP5K1C, SVEP1, FERMT2, SOCS4, MTOR, IL1B, TPM1, SLC35D3, RFX3, KCNJ9, RACGAP1, RARA, CYP2D6, RBPJ, GNB5, RAB11B, NHERF4, CFLAR, ZAR1, CPE, ELOVL7, ZMPSTE24, CLEC4C, RAPGEF2, SMAD2, NVL, POLDIP2, RAB23, CDK6, PRRX1, TUBA1A, EIF4EBP2, EXOC3, NDUFS4, ID2, CLTCL1, RELB, STK4, SMARCD3, SARM1, MMP20, NMI, RSPO2, TSC1, HRURF, PPT1, ERC2, PDZD11, TOP2A, PIM3, KIF21A, OVOL2, WNT11, FAM110C, FIGNL1, LFNG, GNAT2, GPR143, DHRS7B, KLHL12, HHEX, RCC2, FERD3L, TNKS2, NEUROD1, PSMD9, CLTA, CPT1B, FSHB, TRIM24, NOL3, PPP1R15A, RPL22, SNAP23, WBP2NL, LTN1, KCNMB3, DKK1, HNRNPD, HPS4, NPAS4, IL12RB2, SRI, RSPH6A, FLVCR1, HTR1D, GPAT4, DDIAS, FTH1, TRIM72, NOX1, GGH, FMN2, ZDHHC20, KLC1, SOX21, STMN1, CIB1, PIK3CA, PLEKHA8, TMOD3, FOXO3, ZNHIT3, VTI1B, HOXB3, KLHL24, SEC11C, PARL, IVL, KHDRBS2, XRCC3, GPX4, PKNOX1, RPP40, PLA2G3, SMAD3, KCNK4, INO80, TSPAN14, HS6ST1, IGSF21, LOXL2, COX4I2, PRKN, JARID2, XCR1, HCN1, SAMD8, FGD5, TPX2, SELENOK, HMGA1, DPY19L4, RAPGEFL1, DLL1, SYT6, CLCN5, SMG6, FGF13, MYO9B, PHB2, OR52E4, DNA2, KRT33A, CHP1, NOS1, STMN3, PAWR, SLC34A3, IL4R, LALBA

Column: peerj-13-20467-s006.xlsx-c5_go_v2023_2_Hs_symbols-Unnamed_326
Genes (536): CHKA, OOEP, RUNX2, LRG1, FKBP6, GPD1L, JAK1, PLK2, TGFBR1, EXOC3L1, FOLR2, PKN2, FXR1, OR10A5, RAB11FIP1, GPBAR1, GBP3, ZFP36, SLC35A2, HLA-E, ZFPM2, KIF14, KHDRBS3, PXYLP1, UVRAG, NACC2, CXADR, FARP1, SARAF, TUT4, MAPK1, JADE1, PSMA6, PPP1R10, ZNF580, NLRP2, RPS6KA2, GPR155, NDUFV3, MBD4, CNOT7, CGB3, SELENON, CNR1, PDX1, PSEN1, KCNJ8, DMPK, SOCS3, NPC1, DEFB103B, GPC2, TSSK4, TNNC1, PARD3, NDUFAB1, F3, MAN1A2, OPA1, FLOT2, ECM1, VAPB, KLHL3, DSTN, TNRC6C, SNX9, PER2, RB1, KCNMB4, OR5AL1, GPER1, DAB2, TTC39B, HDAC6, TRIM32, TNFSF10, FBXO43, WFDC11, SYT12, INSR, CLEC4M, IL7, EDC4, PRKCB, NOS1AP, CES1, GRM5, NFE2L2, CLTC, PLAU, SLC7A8, CLCN6, NOS1, FEM1A, NRP2, PGLYRP1, PPP1R15B, PBRM1, FGF1, SOX9, JPH1, NAT2, MMP21, RSPH1, WFS1, CLIP3, HCN2, INS, OR4D10, IHH, GNAT3, NR2E1, ERRFI1, SLC38A1, GZMB, OR52E5, USP33, PFN1, PRAM1, LIPE, MEIS2, PMF1, FGF10, RUNX1, SMC6, OTOP2, STK40, CNOT3, SGTB, SKI, RFWD3, SMO, IL6, CRNKL1, TRIML1, HK1, SOX15, DNAJC3, DDIT3, CSNK1G2, ELOVL2, SKIL, VDAC2, UCHL5, NLRC4, DND1, THBS3, RAB35, CUL5, EXOSC6, OR5H15, IGSF9B, WNT10B, DONSON, SLC5A7, GDF9, CR1, SPI1, ZBTB16, METTL5, KPNA7, IGF1R, MET, BPHL, RNASE6, NHS, MVD, MCOLN1, ZNHIT6, HTR1E, TNF, SAA1, CORO1C, HSPA1B, PAK2, TRPC4AP, POM121L2, MKKS, EDN1, FOCAD, LCP1, STRN, SNAP25, DHX9, UBQLN1, GPC3, GDI1, NKAPL, RARA, MGST1, RIOK1, IRF4, GTPBP1, IL17F, DCTN1, L1CAM, REG1A, NR0B2, RASGRP1, WNT2, IRF1, L3MBTL3, LGALS1, NECTIN2, STMN4, DDR2, ERFE, GHDC, JAZF1, DST, CTAGE1, PPP2R1A, LITAF, COLEC12, TRPV6, KAT2A, REC8, MCM4, LTBP4, SNAI1, PSMB4, DYNLT1, SCAF11, FMR1, HMOX1, PSD, DLX2, CTF1, IRS2, MAEA, CENPV, HEYL, PSTPIP2, IP6K1, CUL3, ID4, DNAJC13, PCDHB9, FAM161A, HMGA1, MORC3, CYP2F1, GLE1, CLU, STING1, RORC, SUCLA2, DYNLT2B, SOX4, TENM1, SSTR5, THBS1, FER, FLVCR2, NIPBL, SMPD3, RPL23, GBA1, SMAD3, NEBL, RAB27A, SWAP70, TRAF2, SPINK6, WAC, FUZ, HLA-DRB1, LMOD2, LZTR1, HGF, SRD5A3, DNAH11, YJU2, NDUFS5, WRN, DIO3, NPPA, YWHAE, UQCC3, IGF1, XRCC5, FSHR, PKM, DLL4, RIOX1, THRAP3, FLT1, PHF10, NLRP10, MRAP2, CEBPA, SENP1, GRAMD1B, FECH, TRPV1, GABPA, FEZF1, TAS2R46, HSP90AA1, HS6ST2, MYO3B, PHLDB1, NR1H4, G6PD, FOXA2, CIB1, ILRUN, CYP46A1, FGF2, CILP, NOVA2, PRKCH, MMEL1, PIAS4, RAB11A, SHANK1, PLXNB3, HRG, GPX8, NOC2L, TXNRD2, HCLS1, RELN, TGFB2, CDK11B, CRYAB, PSMD13, HSPB1, CSTB, COQ8A, TMEM53, NPNT, LAT, SYT4, H4C9, CFAP206, SUMO1, LOX, PLSCR3, NCOR2, IQCN, EGF, RPL27, TOM1L1, EIF4G1, PIEZO2, RSPH9, SLC8A3, ZFYVE28, SCN3B, GMNN, RGS14, TM6SF2, OBSL1, FIG4, MAP2K2, LPXN, KLRF2, SMURF2, FOXF2, MTLN, RGN, TOPBP1, INO80B, PPIL2, PTPN14, VAMP4, CSN2, MEF2A, STS, MTCH1, IL1R1, TRIM72, FBH1, CYP2E1, TNFSF11, HMGB2, TRIM68, NOCT, PPARG, SLC35E1, CNTF, STMN3, ZNG1A, IL13, LAMA2, SGPP1, ST3GAL3, CPT1C, PLA2G4A, SPECC1, MYO6, TRIM40, RASA1, PRKAA1, KCNQ3, HNRNPR, HCRTR1, ELK1, MDM4, OMP, EPHB1, CLEC4D, FAM234A, CTNND1, RGCC, PCK2, EIF4B, PHB1, RTN4R, PRSS56, IFNA6, GPATCH3, GNG10, RUNX3, PPARD, HMGCS1, NLRP3, NEFL, KCNK5, FGD6, P2RX4, RELA, PTPRZ1, KIT, MACROH2A1, CPNE5, PLSCR1, VAMP8, EXT1, ZBED3, SATB2, FUT1, GPSM1, S100A12, RNASEK, NECTIN1, TP53, KRT33B, WWC1, FAM20C, TIRAP, RDX, SYT7, PRKRIP1, EDN2, ZNF469, KCNK17, MTHFD2, NAGA, HIPK4, COX5A, GPR21, HHLA2, MAFB, CPLANE2, SCARA3, HIF1A, PDXP, HRAS, HOXB4, IKZF3, SLC9B2, RARB, KCNK1, PENK, CSNK2B, RETN, RBFOX1, SLC52A1, RAC2, FBXW7, PGAM5, PIP4P2, SCARB1, NEUROG1, XRCC4, DLC1, UFL1, CXCL12, TSPAN15, SEMA4G, SMARCD3, CHTOP, CX3CR1, LYN, NPPC, EXOC4, GSK3B, KLC2, TLR9, PIK3R1, RIT1, SOCS5, SLC14A2, OR10A2, TUBB2B, GPR15, FOXP3, ZAR1L, FLNA, FYN, SNIP1, IL1RAPL1, PBXIP1, HTT, GADD45B, FGL1, KCNQ5, ENGASE, KIF21B, PYDC1, NCK1, IGLL1, HSPA5, SSH3, ZNF77, ZDHHC21, RSPO3, FOXD4, VPS4B, KCNE2, NOD2, OXTR, PPAT, NCF1, NR4A3, GINS4, HFE, SPON2, GLI2, EYS, DHRS9, VLDLR, FOXC1, MAD1L1

Column: peerj-13-20467-s006.xlsx-c5_go_v2023_2_Hs_symbols-Unnamed_327
Genes (534): NPM1, CUTC, CNST, RGN, SBDS, LOXL1, TAF1, IRF7, DMRTA2, HMGA2, HCN4, SYT7, LAX1, KIRREL3, OR4D11, DOCK7, EDNRB, NLRP6, HMGB2, MALT1, EPHB2, RECQL5, XRCC6, STMN1, LLGL2, PREPL, RPL27, NAGK, FFAR3, IER3IP1, RHOQ, MMP23B, GUCA1A, FSTL3, GGN, PEX11A, TOB1, STMND1, OTOP3, INSM1, FARP2, GABARAP, CRABP2, FGL2, ZBTB16, WDFY3, TNNC2, GPHA2, LAMP5, XRCC5, SYT13, CIT, IRF8, FXYD1, YJU2B, GPER1, IRF2, GPX1, TOPORS, OAS1, RGS7BP, VAX1, DNM2, EYA1, KCNK6, FEZF2, DDRGK1, HDGFL3, SH3GLB1, EDN1, IL6R, PSD2, IKBKE, ITGAV, OR52M1, ERN1, VCAM1, SLC9A3, RSPH6A, LMOD3, JDP2, DNAH12, HSD17B12, LAMB2, TNFSF15, PAK3, SYK, COX5B, MEN1, SLC38A2, TRIM68, MED1, RGR, FOLR3, HSPD1, INO80C, MAP3K13, HAX1, CPM, FOS, NLRP1, RTCA, PCDHGC3, TSPAN33, PNLIPRP2, FOXJ1, CORO1A, RENBP, SVIL, NR2E3, JPH2, GPS2, UBQLN2, TWIST1, PARP1, SPINK5, ST3GAL1, CTHRC1, TSSK6, DOT1L, KIF3B, GRAMD1C, IKBKB, EIF4E, SPINK7, LHX2, EXOC5, KMT2A, PCDH8, PCM1, RFX3, SEMA5A, RPL35, GADD45G, OSR1, HMGCS2, OR5H2, GAB2, FMN2, TRPV2, NDUFB1, F7, TIAM1, CSRP3, PPCDC, OPHN1, TMOD1, GRHPR, NLRP3, PRKAA2, SMURF1, FOXF2, EXOSC7, F13A1, WNT2B, WNT4, FGF18, IFNA7, PTEN, PHB2, TUBB3, SP100, POLR1G, ZNF207, SCN1B, OPTN, PHLDB2, NEURL1B, PIK3R2, FMN1, HCRTR2, NCK2, VAMP7, IFI16, OPN4, PCNA, CLTCL1, LPCAT3, TRIML2, MCM5, TP53, NDUFS6, RET, PLAT, MBLAC1, PPIL6, CLECL1, GPSM2, TTN, LDLR, PCNT, KHSRP, RAB27B, MTCH2, OR52E6, XPA, SNAP25, FGF16, PSRC1, FOXG1, CYP2F1, PSMC5, ZBP1, DLG3, GPC3, RIT2, ELOVL3, KRT19, TAP2, EDN3, SLITRK1, PINK1, CSNK1G3, KRT1, PIK3R4, RAB11FIP2, ZBTB7B, FYN, TRPC5, BPNT1, TRIP4, SELENOI, CFAP221, STK3, NDUFAF1, OR10A6, RNGTT, TIFAB, RIPPLY2, TSG101, RHEB, KIT, FOXC2, DNAJC19, SMNDC1, MAPK14, NOC3L, SLC1A2, SULT1E1, UPF3A, RAC3, HNRNPM, KCNE3, MTOR, FDX1, FEM1B, LGALS3, YWHAZ, RIOK2, EGLN1, IGLL5, SPIC, GCLC, SOX4, RASSF2, CXCL10, SLC7A9, CETP, PPP1R9B, IL9, CNOT9, OR10A3, NPR2, KIF11, TIA1, CIB1, SNX5, DCTN2, POMZP3, RTTN, RNF13, RUNX3, NLRP14, SELENOP, GABPB1, LONP2, RACGAP1, RARG, CIMIP2A, IL17A, CGB7, PTK2, FOXD4L1, IMMT, MAP10, NR4A3, SGPP2, GNG11, METTL1, MMP14, NAE1, WIZ, COQ8B, IL1RAPL1, FAP, ZDHHC22, HSP90AB1, KAT6A, IP6K2, NECTIN3, MAGI3, NDUFS7, SORL1, RALY, CEBPB, SLC35A3, MYO7A, RAB21, ZC3H11A, TTC36, IL17RD, HNF4A, CLN3, GNAZ, MORC4, RAB38, ST3GAL4, PKP1, ZFYVE27, CTNNB1, HABP4, PFN2, RIF1, CRYGD, WNT11, LRP1, IL10, GPLD1, DUSP1, NAT8, SLC25A31, EGR2, TMEM126A, DACT1, NUPR1, FER, HTR1F, DLX3, PSMD14, KAT2B, FGF13, ESM1, ENO1, UBQLN1, FGF23, CNOT4, RRP8, MAD2L1, TPM1, P2RY12, RBM24, TBC1D10C, DTL, DYNLT2, HOXB5, HUWE1, POFUT3, ELANE, SYN1, CPT2, IL15, GLI3, PLAUR, PIF1, CLEC4E, NME1, CYLC1, FASN, NPFFR1, PARD6B, RSPO4, TUT7, PPP1R12B, F2R, NEK7, TNF, XPO1, RFLNA, GPM6B, SMAD4, GPD1, PRODH, EDEM1, IL2, HIF1A, DRD2, S100A2, PRELID1, PLXNC1, KCNK10, MTHFD2L, HSP90AA1, SCIMP, OSGEP, HMG20A, LRAT, DIABLO, IQCB1, CSTL1, HK2, MAN1B1, KLC3, WFDC12, HLA-G, METTL8, DLX1, HLA-A, HYDIN, PCK1, POLR3B, SNAP29, PENK, DNAJC5, PLXNA3, TLR4, MEGF8, SMG9, TOM1L2, CTSG, PLA2G4B, PTGER3, CUL7, SOCS5, NPLOC4, MLST8, S1PR1, NR1D1, MTCH1, VAMP2, STUB1, HNRNPU, SCX, RHOA, PHF8, DAG1, PGLYRP2, HAPLN4, ZFP36L1, CYP2W1, CHKB, GLI1, PFDN2, KCNK4, GPI, THSD1, GPR4, RNF125, SENP2, TGFBR2, NF1, TRAF4, PLIN2, CORO2A, DZIP1, ZIC3, STEAP3, LYN, UQCR10, ZGPAT, RASA2, TRAF6, GRAMD1A, NFATC4, ENPP1, SNU13, PPP3CB, SCNM1, CSNK1A1, CLVS1, CTAGE15, DDIT4, SLC52A2, PRKCE, HGS, FMR1, KRT34, RPP21, GBP4, FSIP2, DISC1, SYDE1, TMPRSS6, HSPA9, CLCN7, NPPB, CPNE6, VDAC3, NOX1, DEFB104A, SCN4A, S100A8, INAVA, OR5AN1, KCNN1, CKAP2, GDNF, CXCR2, CENPW, PRKCI, CXCR4, VASN, PKD2, FKBP15, HCN3, TNFSF13B, QARS1, WNK4, JAK2, HLA-F, GHRHR, SPTLC1, ZNF778, ITGB1, NPSR1, MCOLN2, CNTN1, NEK1, NIBAN2, MGST3, FTHL17, KCNS1, CDK12, SRC, EDN2, RNASEL, GSTP1, HS6ST1, FLOT1, MAFB, FOXF1, MVK, SLC15A1, SHANK2, SYT8

Column: peerj-13-20467-s006.xlsx-c5_go_v2023_2_Hs_symbols-Unnamed_328
Genes (537): HK1, CX3CL1, PIK3AP1, GSPT1, PTGDR, UQCR11, RPS6KB1, IL1B, IFT172, MAN1C1, JPH2, FXN, SPINT1, KRT35, ZNF785, TRAF6, CENPX, MYB, GPLD1, VDR, KAZN, LBP, SLC9A6, IKZF3, SLC25A4, PLA2G4C, HLA-B, F5, SMAD5, SHANK3, RAPGEF2, NPY5R, CRB2, LDLRAP1, XPO4, NDUFB10, KRT10, HPX, NPTX1, DLD, RHOA, PLIN3, PREX1, RHBDD3, IL6ST, CST11, CNTN2, NONO, HLA-G, MEX3D, FADD, MTHFS, ELOVL4, RFLNB, PKDCC, MAP3K8, OR52E8, GRIN2B, SEC14L1, EXOSC8, NME5, GPR108, IST1, POLR3C, TRPC6, PIERCE1, PHAF1, KIN, TRAT1, TNNI1, LRPPRC, PCNT, TNF, PRODH2, OSGEPL1, NFAM1, PNPLA1, LDB3, TCTN2, SNX6, GABBR1, TREM2, RAB39A, DYNLT2B, COTL1, TBXAS1, SPN, TPCN1, DPF1, OR52N1, PCDHGC4, KLF5, DOK7, NAGPA, NCOA3, MED12, FGF17, RBM14, KCNK12, SHOX, ITGAX, OTX1, RGS9, FERD3L, CEBPG, SCN4B, DLX2, WNT3, PPP2CA, CUL9, NEK10, LNX1, CNTF, THBS1, EFNA1, SYDE2, OR10A4, SLITRK3, HOXB6, EMP2, IP6K3, GABPB2, PDGFA, PAFAH1B1, CYLC2, VAMP3, SAAL1, FNDC3A, INO80D, CHORDC1, METRN, NOTCH1, FAM184A, VAMP8, MMP12, CLCNKA, MYLIP, FGR, FUT3, TBX21, OSR1, IL21, MCM6, WNT5A, CYB5D2, GBP5, FST, YTHDC1, PCK1, FAS, LGALS9, FXR1, RGS14, GHRL, MPI, STMN2, GPR119, ERO1A, GAPDH, DNAH14, SERAC1, NSF, CDK13, RABGEF1, TOP2A, SELENOS, EHHADH, HTR2A, SPACA3, POU2AF1, SYVN1, P2RX1, SLC15A2, GABARAPL1, PPP1R13L, PGLYRP3, MAPK3, KCNE4, MAP4, HAND2, HACD1, TRAF2, INA, MESP1, TLR9, WDR24, CPTP, HYAL2, TPR, ROCK1, RTCB, FOXH1, MTCH2, IL17F, PAX2, LYPLA2, SENP5, MAK, HDAC6, SYT9, HMGB1, PHF24, FEM1C, LIN54, ZACN, ZMIZ1, SWAP70, MBLAC2, EGR2, IL10, WFDC13, PKP2, STRBP, KAT5, HSPD1, TIRAP, RUNX3, SPAG9, NLRP6, HLX, ZBTB7A, ZNF675, PLG, RBM38, FGF9, GSR, GLI4, COX6A1, PFN1, NDUFAF2, KIT, ITCH, XRCC6, PHF13, NBN, OPRK1, ZNF703, EYA3, NET1, CSNK2A1, PRICKLE1, CFAP251, DZIP1L, FABP5, SLCO1A2, OR10A7, GNB1, CYP3A4, RMDN1, DLX4, FGF2, RPL35A, FLOT1, MCOLN3, DYNC1H1, GABARAP, NLRP12, RNF128, TRPV3, NDUFS8, HPGDS, UBB, SULT2A1, HCLS1, IL11, INSIG1, INHA, PPT1, MMP14, PLD1, SCNN1A, ETS1, LOX, FZD1, DEFB104B, LETM1, FECH, EPHB3, NR1H4, LOXL2, GUCA1ANB-GUCA1A, NFIA, PSMD10, CTSA, SOST, HIP1, THY1, DAGLA, PSMD2, MAP2K1, TMOD2, HSPA1A, NPPA, NDUFS7, OR4D2, RTF1, SYTL4, CPNE7, PIK3R3, RGN, OAS3, PRKD1, TSPAN5, SART1, IRF3, SLC6A19, KCNS2, PARP3, PEX2, NOB1, CLEC4M, KIF5A, FOXD4L3, PSD4, SLC35B1, EGR3, WNK1, IFT38, CYP2J2, RND1, FAT1, HEPHL1, ST6GAL1, RPL3, UCN3, S100A9, SPOUT1, JAK3, TSPAN6, MICOS10, PIP5KL1, PPCS, DTX2, CKAP5, KIF12, DROSHA, ZSWIM7, TLN1, SMOC1, RAP2C, JPH3, HCN4, CXCR4, CTAGE4, FOCAD, TWIST1, RNF152, MMP16, ROR2, HTRA2, RASGRP4, NES, DCX, OAS1, EDEM2, KCNK7, DLG4, PTK6, KLF4, KDM3A, GPHB5, OSBP, PRKCZ, TNFAIP6, TNIP1, PDCD1LG2, FPR1, SNAP91, SRR, CIDEB, CXCL12, SCG2, PRKACA, SHPK, CFP, LRAT, RBP4, NPPC, TNFSF14, PINK1, HSPA1L, EXOC6, MMP24, ZMPSTE24, STX1A, RASA3, FOXP1, NPR3, SLC35E2B, SDE2, RETREG3, IFNA8, ST3GAL2, NHLRC1, HMGCS2, TTC12, IARS1, FOXK1, MAD2L1BP, ODAM, RELN, GREM1, CSNK1E, RIOK3, LRP2, SMU1, NR3C1, ZC3H11B, SEMA5B, SCN2B, HMG20B, TSPAN18, GLI2, CTNS, RAB31, IFI6, EEF1E1, DDT, PEX11B, PTGER4, SHH, RHOB, CLEC16A, VCAN, METTL14, CLN5, FLRT2, HSPB1, DNM1L, NOD2, EDNRB, USP14, EIF4E1B, FOXD1, JAG2, SLC38A3, FERMT2, CUL3, FXYD3, TRIP12, GPC4, IGL, KCNN2, SAXO1, TPM2, RAB11FIP3, PRKAA1, CHAC1, MYO7B, TUBB4A, PAX6, KLC4, PPP3CA, GPER1, DOLK, CLVS2, SPTLC2, TYMS, PIEZO1, XPC, GPX1, SPAG5, FTL, GRAMD2A, INHBA, GUCA1B, KCNK5, SNW1, NHERF1, PML, CTNNB1, YWHAH, OR5AP2, GNG12, ZFP36L2, HRG, WNT3A, IRGM, PTK2, NRDE2, TIAM2, HK3, OR5H6, SNAP47, HNRNPR, FOSL1, BRAT1, CORO2B, KNSTRN, RGS2, VASP, RAPGEF3, SPINK8, HIF1A, DIPK2A, DDIT4L, ENPP1, EEF2K, ZC3H12A, CLIC1, UBQLN4, PPARA, STK36, ZDHHC23, DNAI3, DAG1, NPFFR2, SYN2, NEXN, SLC2A1, PXK, IKBKE, INSM2, CPN1, RARRES2, RPAP2, CNOT6, FGF3, FGF8, RXFP2, LRRC7, TYSND1, KRT8, TAOK1, IL15RA, GPR107, COQ9, DDX3X, PHOX2B, FAT3, PLXND1, MYH3, RNF125, MAD2L2, GET4, SYT15, FGF21

Column: peerj-13-20467-s006.xlsx-c5_go_v2023_2_Hs_symbols-Unnamed_329
Genes (540): CREB1, GHSR, NCF2, GAL, POU2F1, CNTLN, CSNK2A2, TRPC7, CXCR5, MTRES1, SLC25A5, OR52N2, TECR, ZDHHC24, FUT6, MAP2K5, CNOT12, NF2, CSTF2, HSD17B1, DTX3L, PSMD9, KRI1, SENP6, SOS1, GSTA1, GLRX2, UCP2, NLRP2, PORCN, ITGB1, NOTCH1, SPC24, MLIP, CYP2R1, MAD2L2, LYN, GRN, CLEC5A, NPSR1, WNT3A, TAT, TXLNA, P2RX2, PSMD3, ENY2, MCM7, FBXO38, TNFSF18, SPTA1, COG1, KCTD13, SCRIB, MAP2K1, OTX2, TAF1, VPS41, MMP2, VAPA, GAREM1, PLAAT1, DNAJB2, GPR155, EFHD1, TBL1XR1, PIERCE2, ZNF79, DEFB114, KLHL25, TCTN3, DNAH17, IRAG2, MEF2C, ZBTB7A, TIAM1, DBN1, OAS2, SLC35E3, NPR1, RAI14, DAGLA, FRMD4A, MAGEA2, RAPH1, ILK, MAPK8IP1, METTL16, SERINC1, CNOT6L, KLHL21, PRKAR1B, SPINT2, MAPKAPK2, PNPLA2, RIN3, RGCC, RPL38, FLOT2, FGF23, RBM4, ASPNAT, FEM1B, ZNF750, FOSL2, MDP1, FLRT3, DDN, NANP, NR2E1, IL12A, FOXP3, CTAGE6, IFNB1, EGR3, MYZAP, LRP2, ZC3H12A, GREB1L, NR3C2, LOXL2, GPI, SORCS2, TNF, GPC5, SPON2, OR5AR1, KCNE5, LMNA, VCL, TTC21A, CRABP2, OVOL2, IL4, PTK7, VAMP4, KRT12, KIF13A, HMG20A, STX4, TUBB4B, HNRNPU, PRDM11, DEFB109B, NOCT, SLC38A4, POLR3D, TAOK2, FANCE, FGFR2, FIBP, CLDN3, HDAC1, NCSTN, RBPJ, ST6GAL2, ROCK2, PRNP, FGF8, PTPA, GIP, MACF1, PMS1, PDGFB, NOS2, FMR1, DIRAS1, KCNS3, CNIH1, HOXB7, PIK3CA, RB1, SASH3, INO80E, NANOS1, IL33, RET, FGF1, TPRA1, DLX3, CYP17A1, UCHL1, RASA4, TLR4, VEGFC, EIF6, ZNF335, PDCD1LG2, PLA2G4D, FEV, SIX1, FLNA, NFATC2, FXR2, RNF135, DEFA1, RPTOR, LNX2, TREX1, LIF, CPNE1, PCSK1, RNF216, SORL1, TRIP4, NFKBIA, SERPINB4, ZP3, ITGA2, CPS1, PPARD, NSUN2, WDR45, FASLG, NDUFB11, IL18, RHOT1, SELE, COASY, MAP1A, SYT17, PHIP, CYLD, USP25, SRFBP1, CORO6, HSP90AB1, EXOSC9, MICOS13, METTL14, SCLT1, GABARAPL1, SVIL, OR52H1, RACK1, IKBKG, LRP5, IL23A, E2F4, PTAFR, PHB2, ENG, HFE, SCN3B, XCL1, WFDC2, RAB11FIP5, IL17A, RIPK3, MCU, DOT1L, PRKD1, EXT1, TNXB, RGMA, DNM2, FSTL1, NECTIN2, HSPA1B, YIPF5, BRCA1, OR10AC1, ETV2, SEMA6A, PATZ1, PIAS1, IPMK, PKP2, NR1D1, EEF2K, SCN5A, CHCHD10, CTSC, GABARAPL2, ITGB1BP1, STAT3, JAM2, HOMEZ, RND2, GPS2, PRAP1, RASSF2, KLHL41, SPRR1A, SYNPO, HSPA4, RC3H1, HTR2B, SMURF2, GRB2, SART1, KCNK13, S100P, SLC9A9, KATNA1, LATS1, XRCC5, HERPUD1, TRPV4, SPINK1, TNFAIP3, KRT36, TNNI2, SNAPIN, CLEC4D, F8, FXYD4, FOXK2, IGF1R, GNG13, RNF167, GBP6, TMOD3, RUVBL1, RMDN2, GRHL2, FOXD4L4, GTSE1, SIAH3, DYNLT3, GUCY1A1, CLNK, TRAF3IP2, UNK, CYP3A5, PA2G4, KLHL1, ST3GAL3, LGI1, MYH4, THBS2, PPP3CA, JPH4, PIK3R6, SETX, KCNN3, SESN1, INPP5K, SLC32A1, OR10A5, JUP, HIP1R, SAV1, SYNGAP1, TNP1, FOLR1, IRF4, JUN, RORB, SOCS1, NRG1, OR51E2, LCK, CSPG5, MTCL1, CEP120, MMS19, SLCO1B1, RBBP6, EHD1, DR1, LRRK2, NR3C1, CDK14, TP53, PPT1, DOLPP1, SSC5D, RGS9, HLA-C, EXOC6B, MAP6, HPX, TTC7A, NDUFAF3, DYNC1LI1, SACM1L, FGF18, FOXI1, DPF2, PICK1, GPR158, SLC16A1, ICA1, CYFIP1, NEK11, KSR1, CEMIP, PIK3R1, SAMHD1, GLI3, SPINK9, PLEC, RAB35, NDC80, SPHK2, RAB39B, HYAL1, ENPP3, SCNN1B, ELOVL5, INSR, PKIA, CLASP1, OASL, HMGB2, NKX3-1, HACD2, MFF, FXYD1, HDAC7, NSD2, TPCN2, EGFL7, DUSP18, KYAT1, SYN3, FTMT, CFTR, EYS, ISG15, TCIRG1, LOXL3, TMEM106B, EFEMP2, CFAP43, MSRB1, PLIN5, SHC4, SOX9, NIPSNAP2, PFN2, PLOD3, YEATS4, GFAP, HSPG2, HSPB6, NDUFS8, INHBA, PCK1, NLRX1, CLCNKB, CPNE8, NPHP1, UNC45A, TPM4, TWIST1, COX10, MGST2, FOXE1, ZDHHC15, PATJ, MMP25, WNT4, FUT4, SQSTM1, OR4D5, UQCRB, PAX6, TACR2, HPN, ZC3HAV1, EDEM3, COX6A2, UBE2K, CLSTN1, DDRGK1, PTGDS, CXCL13, PCDHGC5, GGNBP2, GLIS1, GNB2, SLC34A1, EPHB4, GSC, HDAC4, SOCS2, EIF4E2, NR0B1, NEUROD2, OSBPL2, SLC7A1, RHOA, PREX2, PKP3, PHF10, SLC35B2, UBE2A, IFNG, PRICKLE2, DLX5, RHOH, RIPK1, OPRM1, CXCL12, HRAS, NEUROD1, SBF1, KIF5B, MAP9, KCNK6, DNAJB11, PTGES, GPRASP3, CSNK2B, CNTN4, HTR2A, HKDC1, CTSS, GRB7, CTNNBIP1, TREM2, RARA, CHST12, DLST, FAM107A, PEX11G, QDPR, FEN1, CX3CL1, SUFU, NTPCR, HAX1, RPL30, FPR2, ZMIZ1, SUN2, INPP4A, MYBBP1A, IL10, HLA-DRB1, PFKFB1, MSTN, KCNMA1, UBR4, NME8, FZD4, IARS2, WNT10B, PPP3R1

Column: peerj-13-20467-s006.xlsx-c5_go_v2023_2_Hs_symbols-Unnamed_330
Genes (534): HMGB1, PHEX, SCN7A, NANS, STAP1, MYH6, FUT7, CHD8, CHST15, NR5A1, UQCRC1, CYP1A1, OVOL2, SCAND3, MAPKAPK3, SPC25, HEXB, THRA, SERPINB9, CEP126, OR52I1, RCC1, PLEKHG5, SCN4B, GLIS2, SORBS1, EGFR, GPC6, GRK5, HSPG2, ST3GAL4, CPTP, RAB1A, SEMA6B, FER, INS, TECRL, SRC, PAFAH1B1, CXCL17, EHD2, IL23R, FLG, ITGA4, OGN, SPRED1, DNMT1, TNIP1, RAB11A, MADCAM1, NEUROD2, SDCCAG8, WDR24, SLC5A3, TNFSF4, RARB, IFT56, SHISA6, FGFR1, PTPN1, LRP5, CLDN4, RUVBL2, SIX2, HACL2, TREX1, OAS3, FTO, OSR1, PIK3R1, CSNK2B, HOXB5, ITGA2, GPLD1, FPR2, NME5, NOP2, PPT2, LRRC10, DCC, LGR6, VAPB, NFATC2, PLPPR4, MIB1, EFNA5, ILK, CLSTN2, P2RX7, PRKACA, NDC1, NT5C, KANK1, SYNPO2, SASH3, ITGB6, HRC, DNAJC3, OR10A6, GGT1, SIRT4, LATS2, NEK2, SPINT1, GSTK1, CNOT7, TRAF5, FANK1, IL12B, SMAD6, PCLO, TIMM10B, PSMD4, KLHL22, PRKG2, MAPRE1, SYNDIG1, PCDHAC2, WDR45B, SERINC4, MARCHF7, IDE, PSEN1, DEFB110, RBP4, LONP1, ZCCHC8, OR5I1, HNRNPA1, ROBO1, FYN, CFAP44, CTDSPL2, RFC2, JSRP1, TNRC6A, PARN, GTF2IRD1, MAGEA2B, CYP19A1, SLC38A5, STX10, NIPSNAP2, TNNI3, RGS4, TPH1, LMNB1, PCK2, UBQLN1, CYP1B1, MEIOB, DEPTOR, FGG, CXCL13, FXR1, SRF, NKX6-1, NEK11, PRICKLE1, HYAL2, COX11, GREM1, GSK3A, SEBOX, FIGLA, SYNJ2BP, TTBK1, MSX1, FXN, CRH, ZNF846, TRPV5, EPN1, UGT1A8, PFN3, LDLR, PLN, SLCO1B3, BRS3, PIBF1, CPNE9, HDAC5, RPL31, ZNF366, HSF1, PDPK1, TAP1, FGF19, OTUD4, SOX10, SCNN1G, METTL3, SOCS2, FMN1, SF1, NTSR1, ZIC1, S100A12, RIPK2, IGLL1, VAMP7, UNC13A, CYP4A11, WNT5A, VIM, HSD17B10, RBPJ, NR4A2, PRKCB, YY1, XRCC6, IRF5, RGS2, FLOT1, KLK14, PI4K2A, FBXO45, MMRN1, RCAN1, RNF10, SLC16A2, DYNLT4, THBS4, YOD1, KCNK7, HSPH1, HEG1, LIG4, MMP26, CTC1, KCNRG, NR1H2, MTRF1L, MAP2K2, FOXI3, PLAAT3, PDCD10, RAB4A, GAB1, TRPM1, NFYB, INSYN1, TPR, KIF18B, JUND, KCNK15, SENP7, CYFIP2, RBBP8, EXOC7, NR1D1, FCER1A, PLK1, SPIDR, GRAMD4, EXT1, P2RX3, OR52N4, TESC, GNG14, MSRB2, TRIB3, FXYD2, EEF1A1, PINK1, CSPG4, COG2, SWAP70, CHCHD10, PLSCR1, ISL1, CNST, RPL38, CLDN16, TUBB6, F11R, NR4A3, EDC3, RASIP1, FABP5, RPE65, MIF4GD, PPARG, SLC35B3, NRP1, M6PR, DLX5, KCNN4, PLA2G4F, DTX4, RMDN3, NPR2, EP300, NAGLU, KCNT1, TMOD4, EZH1, SVBP, PDCD6IP, CTAGE8, PKIG, CDC50A, WASF2, FGF10, NFKB1, FGR, ZDHHC20, KRT37, DGKI, CLSTN1, KYAT3, HLA-E, FOXD4L5, LPCAT1, P2RX2, CLASP2, DLX6, FKBP1A, IFNGR2, UNC45B, TAOK3, NUBP1, CNTN5, PNPLA3, SESN2, DIRAS2, CTSH, WNT4, INTS3, KIF5C, RIPK1, LAT, FPR3, HAGH, UCP3, SDE2, LGI3, COPS2, FHL2, FOXF1, HOXB8, KIF13B, KRR1, ITGB1BP1, RGS9BP, SNCA, GGA1, PRKCZ, TIPE3, HDAC6, KCNMB1, IFNE, GUCY1A2, NANOS2, SOX1, CLEC6A, COTL1, SNRNP40, PIR, MAG, PRKCD, MAP2K5, PIDD1, SLC38A2, SNX1, GPR15LG, NLRP3, POU2F3, NPSR1, XCR1, PFN1, UBA5, DMAC2, GAS6, DPF3, MAPK9, ELOVL1, GUSB, PAX6, HCK, OR10AD1, STAT4, RNH1, IL4, PIK3R6, HRAS, NDUFV1, DRD1, LTBP2, DPAGT1, RNF185, NDUFB2, RASA1, MOGS, MCUB, DRD2, EHMT1, RCSD1, UFL1, GMNC, CUL5, EXT2, SPRR1B, SARS1, CERT1, KATNAL1, LAMA5, RPL5, EIF4E3, RB1, GJA1, RPS6KA4, IPPK, PDGFRB, SYT2, QPRT, HSPA5, DYNC2LI1, HMCN1, SCIN, NDUFAF4, SAMHD1, SPI1, PMS2, GBP7, HLA-DMA, FOLR2, UBE2C, NHERF1, RIOK2, HASPIN, NOTCH1, TRDN, GABRA1, HLCS, TNP2, TRIP6, FAM161A, CTNND1, TTC7B, ZCCHC3, NNT, IFT57, WFDC3, PXDC1, HTR4, SLC35E4, MTX1, COX6B1, RNF183, MYBL2, NPHP4, CNTRL, PKP4, MICU1, USP26, PTPN6, PPWD1, TCIRG1, PRKDC, RND3, RHOT2, CPO, HTR2C, SELENOK, GKN1, NPM1, FAM110C, DEFA1B, FRMD4B, CDK15, MEGF8, TGM1, SRRT, IL18BP, LOXL4, ENPP4, CX3CR1, KRT13, GALR1, DAPK1, DOC2A, ELOVL6, DUSP2, INHBB, FOXE3, ZP3, GPR83, OR4D6, GNB3, ENO1, HMGN1, UPF1, FOXO1, MFSD2A, DNAH2, MMP2, OR5AS1, NAT9, TFRC, TOB1, KMO, TRMT112, PRKN, CYP2S1, CRAT, FLT1, JAM3, DDT, INCENP, HSPA1A, MCM8, HLA-F, RASA4B, RIPOR2, STXBP3, GAPDH, SUMO1, SLPI, NCF4, PTMA, IGF2BP1, PDE5A, PTGIS, IL18, POLR3F, SASH1, SORCS3, ZDHHC3, SLC25A6, FNTA, HOXA10, MAPK15, MAP3K20
